Gene lists read by software from the paper's tables and supplementary files (Rummagene). Names were converted to human gene symbols, whatever the organism studied; row order is not kept.

Genes (739): ABCA7, ABCC10, ABCC5, ABI1, ABR, ACIN1, ACO2, ACOX1, ADA, ADAT3, ADCY3, ADD1, ADD3, AFDN, AGAP1, AGAP3, AHCTF1, AHRR, AK2, ALDH16A1, ALG9, AMPD2, ANK3, ANKHD1, ANKRA2, ANKRD10, ANKRD36B, ANKS6, ANP32A, ANTXR1, AP1G1, AP1S2, APC2, APH1A, APLP2, APPL2, ARAF, ARFGAP2, ARHGAP17, ARHGAP31, ARHGEF18, ARHGEF25, ARMC10, ARMC8, ARMCX4, ARMCX6, ARMH3, ARPC4, ASCC3, ASIC1, ASPH, ASRGL1, ASS1, ATAT1, ATP2C1, ATP5F1D, ATP5F1E, ATP5IF1, ATP5MC3, ATP5MG, ATP5MK, ATP6V1C2, ATRN, ATRNL1, ATXN7L3, AUP1, AZI2, AZIN1, B9D1, BACE1, BAX, BAZ2B, BBIP1, BCAP29, BCAT2, BCCIP, BCKDHB, BCL11A, BCL2L2, BCLAF1, BCOR, BEX3, BEX4, BICD2, BLTP2, BMP2, BMP6, BORCS8, BRD2, BRWD1, BSCL2, BTF3L4, BUB3, C1QTNF3, C22orf39, CALU, CAMTA1, CAND1, CAPN7, CAPRIN1, CARM1, CBR3, CCDC183, CCDC50, CCNT2, CCT3, CD164, CD46, CD59, CDC25A, CDCA7, CDK1, CDK17, CDKN3, CDV3, CELF2, CELF3, CENPE, CEP295, CEP44, CEP72, CFAP410, CFAP68, CFLAR, CHAF1A, CHEK2, CHID1, CHKB, CHM, CHRNA3, CHRNA5, CIRBP, CLASP1, CLK1, CMPK1, CMTR1, CNOT7, CNTD1, CNTLN, COG5, COL18A1, COMMD2, COMMD4, COPA, COPS7A, COQ4, CPNE1, CPSF1, CPSF6, CRAMP1, CRYZ, CSDE1, CTNS, CXADR, CYBC1, CYTH2, DALRD3, DCAF6, DCAF7, DCAF8, DCBLD1, DCTN2, DCUN1D5, DDX5, DEF8, DENND5B, DEPDC1, DESI2, DFFA, DGAT1, DGKZ, DHRS4L2, DIDO1, DIP2A, DIS3, DISC1, DLD, DMAC2, DMKN, DMPK, DMTF1, DNAJB12, DNAJB2, DTNA, DYNLL1, EED, EEF1D, EHMT2, EI24, EIF1AX, EIF2AK4, EIF2B3, EIF2S1, EIF4A2, EIF4G1, EIF4G2, EIF4G3, ELK4, ELOVL1, ELP2, EMC10, EME1, EML2, ENOSF1, ENSA, ENTREP3, ENY2, EOLA1, EPB41L4B, ERBB3, ESPL1, ESYT1, EXOSC2, EXOSC9, EXTL2, FAHD1, FAIM, FAM120C, FAM13B, FAM204A, FAM3A, FANCB, FBXL15, FBXO22, FGFR1OP2, FHOD3, FKBP1A, FLAD1, FLNB, FLOT1, FN1, FOXRED1, FSBP, FUS, FXR1, FYN, GALE, GAMT, GANAB, GAS6, GCFC2, GCSAM, GK5, GLG1, GLS, GLT8D1, GLUL, GMNN, GMPR2, GNAS, GOLGA2, GOLGA4, GPATCH2, GPR75, GPS1, GPSM1, GRAMD1A, GRK4, GRK6, GSK3B, GSTM3, H2AZ2, HACD3, HAPSTR1, HAUS5, HDAC2, HDAC7, HDDC2, HECTD2, HIKESHI, HIRIP3, HM13, HMG20A, HMGB3, HMGN3, HNRNPA2B1, HNRNPD, HNRNPDL, HNRNPH1, HNRNPH2, HNRNPH3, HNRNPK, HNRNPM, HNRNPR, HOXA9, HOXC4, HPS1, HRAS, HSF2, HSP90AA1, HTRA2, IARS1, ICMT, IDH3G, IFNAR1, IFRD2, IGF2R, IGFBP5, IGFBP7, IGSF1, IL12RB2, ILF3, IMMP1L, INF2, INO80C, INPPL1, IP6K2, IQSEC2, ISOC2, ISYNA1, ITPR3, JADE1, JMJD6, JPT1, KANK3, KCNJ14, KCTD1, KIAA1191, KIDINS220, KIF1B, KIF21A, KLHL27, KLHL5, KRIT1, KYAT3, L3MBTL3, LAMP2, LAMTOR3, LARP1, LARP1B, LAS1L, LBR, LEKR1, LEPROT, LEPROTL1, LRPAP1, LRRC75A, LTAP1, LY6G5B, MADD, MAGED1, MAGOH, MANEAL, MAP2, MAP3K20, MAP3K3, MAP3K7, MAP4K4, MAPDA, MAPK8IP3, MAPKAPK2, MAPKBP1, MATR3, MBIP, MBNL3, MCM7, MCPH1, MCUR1, MEGF8, MELTF, METTL5, MFF, MGA, MGAT4B, MICAL3, MIS12, MITD1, MKI67, MKNK2, MMD, MMP24, MORF4L2, MPI, MPRIP, MRE11, MROH1, MRPL22, MRPL33, MRPL43, MRPL52, MRPS18C, MRPS21, MRPS6, MSH5, MSI2, MSL1, MTCH2, MTERF4, MTHFD2, MTHFD2L, MVB12B, MXD3, MYL6B, MYO18A, MYO19, MYO1B, N4BP2L2, NAA38, NAP1L1, NASP, NBL1, NCAPG2, NCDN, NCOA4, NECTIN2, NECTIN3, NF1, NFASC, NFKBIB, NHERF2, NIN, NKD1, NME2, NOS1AP, NOVA1, NPEPL1, NPM1, NPTN, NR2C1, NRIP2, NSD2, NSMF, NT5C3A, NT5M, OAZ3, OBSL1, OCIAD2, ODF2, OFD1, ORC4, ORMDL1, OS9, OXNAD1, P2RX5, PABIR2, PAFAH1B2, PAGR1, PAQR3, PATL1, PBRM1, PCBP2, PCED1A, PDCD10, PDCD2, PDCD6IP, PDF, PDK2, PDLIM5, PEF1, PEX16, PEX19, PFKL, PFN2, PGBD3, PGP, PHC1, PHF10, PHF14, PHF19, PHF20, PHTF2, PICALM, PIGF, PIGL, PIK3CD, PIN1, PLA2G12A, PLOD2, PLPP5, PLRG1, PML, PMM1, PNISR, POLG, POLH, POLN, POLR1D, POLR2H, PPHLN1, PPIL2, PPIL3, PPM1A, PPM1B, PPP1R12A, PPP2R5C, PPP2R5D, PPP6R2, PRDM2, PRDM4, PRMT2, PRR3, PRRC2B, PRRC2C, PSAP, PSMA1, PSMA5, PSMC5, PSMD11, PSMF1, PTBP1, PTGR2, PTMS, PTPMT1, PYGL, QTRT2, R3HDM1, RAB23, RABGAP1, RABGAP1L, RADX, RANGRF, RBBP7, RBFOX3, RBIS, RBM39, RBM5, RBMX, RBPJ, RCE1, RECQL5, REPS1, RER1, RFC5, RFFL, RGS5, RHCE, RHOT1, RIF1, RIPOR1, RNF123, RNF14, RNF146, RNF167, RNF41, RNPC3, RNPS1, ROBO1, RPAP3, RPL17, RPL28, RPL31, RPL32, RPL41, RPLP0, RPP14, RPP30, RPS10, RPS24, RPS29, RTN2, RTN4, RUFY3, RUSC1, SAMD11, SANBR, SAT1, SC5D, SCMH1, SDF4, SEC22C, SEC31A, SEC31B, SEC61A2, SERBP1, SERF2, SETD4, SF1, SF3B1, SF3B3, SIAE, SINHCAF, SKP1, SKP2, SLAIN1, SLC16A1, SLC25A3, SLC35F2, SLC36A4, SLC37A4, SLC39A3, SLC3A2, SLC46A1, SLC4A5, SLC66A1, SLC6A15, SLC6A8, SLFN11, SLIT2, SMAD5, SMARCC2, SMARCD3, SMPD4, SNED1, SNRPD3, SNU13, SNX22, SNX5, SOD2, SON, SPAG9, SPECC1, SPEG, SPNS2, SPOP, SPRTN, SRCAP, SRCIN1, SREK1, SRSF1, SRSF10, SSBP3, SSR4, ST13, ST7L, STAU1, STC2, STK11, STRADA, SUGT1, SYNGR1, SYNGR2, SYNJ2BP, SZRD1, TADA3, TAF12, TAF5L, TAF6, TAF9, TAOK2, TAPBPL, TBC1D1, TCAIM, TCOF1, TERF1, TFIP11, THAP3, THBS3, THEM4, THOC2, THYN1, TIA1, TICAM2, TIMM50, TIMM8B, TINF2, TM6SF1, TMEM106C, TMEM126B, TMEM14C, TMEM179B, TMEM237, TMEM263, TMEM50A, TMEM8B, TMPO, TMX2, TNNT1, TNPO2, TNRC6A, TOR1AIP2, TPD52L2, TPGS2, TPM1, TPM3, TPR, TRAF3IP2, TRAFD1, TRMU, TRO, TROAP, TSACC, TSC2, TSR1, TTC14, TTC3, TTF1, TTK, TUBGCP5, TUBGCP6, TYMP, UBA2, UBA3, UBE2D3, UBE2F, UBE2G2, UBE2I, UBL7, UBOX5, UBP1, UBQLN1, UCHL5, UCK2, UCKL1, UFD1, UIMC1, UNC13A, UNK, UPF3B, USP28, USP53, USP9X, VAMP1, VARS2, VCL, VPS28, WDR26, WDR27, WDR83, WNK1, WWP2, XPO5, YIPF1, ZBTB18, ZDHHC4, ZFAND1, ZFAND5, ZFYVE28, ZGRF1, ZMYM3, ZNF195, ZNF207, ZNF226, ZNF346, ZNF37A, ZNF397, ZNF410, ZNF512, ZNF530, ZNF544, ZNF559, ZNF638, ZNF653, ZNF749, ZNFX1, ZNG1A, ZSWIM8, ZWILCH, ZXDC, ZYX
Column: supp_gkv194_nar-00200-a-2015-File004.xlsx-S2b-Differentially_used_exons_in_ab-_cultures_versus_controls_detected_by_DEXSeq
Caption: SUPPLEMENTARY DATA

Genes (736): ABCA7, ABCC10, ABCC5, ABI1, ABR, ACIN1, ACO2, ACOX1, ADA, ADAT3, ADCY3, ADD1, ADD3, AFDN, AGAP1, AGAP3, AGAP4, AHCTF1, AHRR, AK2, ALDH16A1, ALG9, AMPD2, ANK3, ANKHD1, ANKRA2, ANKRD10, ANKRD36B, ANKS6, ANP32A, ANTXR1, AP1G1, AP1S2, APC2, APH1A, APLP2, APPL2, ARAF, ARFGAP2, ARHGAP17, ARHGAP31, ARHGEF18, ARHGEF25, ARMC10, ARMC8, ARMCX4, ARMCX6, ARMH3, ARPC4, ASCC3, ASIC1, ASPH, ASRGL1, ASS1, ATAT1, ATP2C1, ATP5F1D, ATP5F1E, ATP5IF1, ATP5MC3, ATP5MG, ATP6V1C2, ATRN, ATRNL1, ATXN7L3, AUP1, AZI2, AZIN1, B9D1, BACE1, BAX, BAZ2B, BBIP1, BCAP29, BCAT2, BCCIP, BCKDHB, BCL11A, BCL2L2, BCLAF1, BCOR, BEX3, BEX4, BICD2, BLTP2, BMP2, BMP6, BORCS8, BRD2, BRWD1, BSCL2, BTF3L4, BUB3, C1QTNF3, C22orf39, CALU, CAMTA1, CAND1, CAPN7, CAPRIN1, CARM1, CBR3, CCDC183, CCDC50, CCNT2, CCT3, CD164, CD46, CD59, CDC25A, CDCA7, CDK1, CDK17, CDKN3, CDV3, CELF2, CELF3, CENPE, CEP295, CEP44, CEP72, CFAP410, CFAP68, CFLAR, CHAF1A, CHEK2, CHID1, CHKB, CHM, CHRNA3, CHRNA5, CIRBP, CLASP1, CLK1, CMPK1, CMTR1, CNOT7, CNTD1, CNTLN, COG5, COL18A1, COMMD2, COMMD4, COPA, COPS7A, COQ4, CPNE1, CPSF6, CRAMP1, CRYZ, CSDE1, CTNS, CXADR, CYBC1, CYTH2, DALRD3, DCAF6, DCAF7, DCAF8, DCBLD1, DCTN2, DCUN1D5, DDX5, DEF8, DENND5B, DEPDC1, DESI2, DFFA, DGAT1, DGKZ, DHRS4L2, DIDO1, DIP2A, DIS3, DISC1, DLD, DMAC2, DMKN, DMPK, DMTF1, DNAJB12, DNAJB2, DTNA, DYNLL1, EED, EEF1D, EHMT2, EI24, EIF1AX, EIF2AK4, EIF2B3, EIF2S1, EIF4A2, EIF4G1, EIF4G2, EIF4G3, ELK4, ELOVL1, ELP2, EMC10, EME1, EML2, ENOSF1, ENSA, ENTREP3, ENY2, EOLA1, EPB41L4B, ERBB3, ESPL1, ESYT1, EXOSC2, EXOSC9, EXTL2, FAHD1, FAIM, FAM120C, FAM13B, FAM204A, FAM3A, FANCB, FBXL15, FBXO22, FGFR1OP2, FHOD3, FKBP1A, FLAD1, FLNB, FLOT1, FN1, FOXRED1, FSBP, FUS, FXR1, FYN, GALE, GAMT, GANAB, GAS6, GCFC2, GCSAM, GK5, GLG1, GLS, GLT8D1, GLUL, GMNN, GMPR2, GNAS, GOLGA2, GOLGA4, GPATCH2, GPR75, GPS1, GPSM1, GRAMD1A, GRK4, GRK6, GSK3B, GSTM3, H2AZ2, HACD3, HAPSTR1, HAUS5, HDAC2, HDAC7, HDDC2, HECTD2, HIKESHI, HIRIP3, HM13, HMG20A, HMGB3, HMGN3, HNRNPA2B1, HNRNPD, HNRNPDL, HNRNPH1, HNRNPH2, HNRNPH3, HNRNPK, HNRNPM, HNRNPR, HOXA9, HOXC4, HPS1, HRAS, HSF2, HSP90AA1, HTRA2, IARS1, ICMT, IDH3G, IFNAR1, IFRD2, IGF2R, IGFBP5, IGFBP7, IGSF1, IL12RB2, ILF3, IMMP1L, INF2, INO80C, INPPL1, IP6K2, IQSEC2, ISOC2, ISYNA1, ITPR3, JADE1, JMJD6, JPT1, KANK3, KCNJ14, KCTD1, KIAA1191, KIDINS220, KIF1B, KIF21A, KLHL27, KLHL5, KRIT1, KYAT3, L3MBTL3, LAMP2, LAMTOR3, LARP1, LARP1B, LAS1L, LBR, LEKR1, LEPROT, LEPROTL1, LRPAP1, LRRC75A, LTAP1, LY6G5B, MADD, MAGED1, MAGOH, MANEAL, MAP2, MAP3K20, MAP3K3, MAP3K7, MAP4K4, MAPDA, MAPK8IP3, MAPKAPK2, MAPKBP1, MATR3, MBIP, MBNL3, MCM7, MCPH1, MCUR1, MEGF8, MELTF, METTL5, MFF, MGA, MGAT4B, MICAL3, MIS12, MITD1, MKI67, MKNK2, MMD, MMP24, MORF4L2, MPI, MPRIP, MRE11, MROH1, MRPL22, MRPL33, MRPL43, MRPL52, MRPS18C, MRPS21, MRPS6, MSH5, MSI2, MSL1, MTCH2, MTERF4, MTHFD2, MTHFD2L, MVB12B, MXD3, MYL6B, MYO18A, MYO19, MYO1B, N4BP2L2, NAA38, NAP1L1, NASP, NBL1, NCAPG2, NCDN, NCOA4, NECTIN2, NECTIN3, NF1, NFASC, NFKBIB, NHERF2, NIN, NKD1, NME2, NOS1AP, NOVA1, NPEPL1, NPM1, NPTN, NR2C1, NRIP2, NSD2, NSMF, NT5C3A, NT5M, OAZ3, OBSL1, OCIAD2, ODF2, OFD1, ORC4, ORMDL1, OS9, OXNAD1, P2RX5, PABIR2, PAFAH1B2, PAGR1, PAQR3, PATL1, PBRM1, PCBP2, PCED1A, PDCD10, PDCD2, PDCD6IP, PDF, PDK2, PDLIM5, PEF1, PEX16, PEX19, PFKL, PFN2, PGBD3, PGP, PHC1, PHF10, PHF14, PHF19, PHF20, PHTF2, PICALM, PIGF, PIGL, PIK3CD, PIN1, PLA2G12A, PLOD2, PLPP5, PLRG1, PML, PMM1, PNISR, POLG, POLH, POLN, POLR1D, POLR2H, PPHLN1, PPIL2, PPIL3, PPM1A, PPM1B, PPP1R12A, PPP2R5C, PPP2R5D, PPP6R2, PRDM2, PRDM4, PRMT2, PRR3, PRRC2B, PRRC2C, PSAP, PSMA1, PSMA5, PSMC5, PSMD11, PSMF1, PTBP1, PTGR2, PTMS, PTPMT1, PYGL, QTRT2, R3HDM1, RAB23, RABGAP1, RABGAP1L, RADX, RANGRF, RBBP7, RBFOX3, RBIS, RBM39, RBM5, RBMX, RBPJ, RCE1, RECQL5, REPS1, RER1, RFC5, RFFL, RGS5, RHCE, RHOT1, RIF1, RIPOR1, RNF123, RNF14, RNF146, RNF167, RNF41, RNPC3, RNPS1, ROBO1, RPAP3, RPL17, RPL28, RPL31, RPL32, RPL41, RPLP0, RPP14, RPP30, RPS10, RPS24, RPS29, RTN2, RTN4, RUFY3, RUSC1, SAMD11, SANBR, SAT1, SC5D, SCMH1, SDF4, SEC22C, SEC31A, SEC31B, SEC61A2, SERBP1, SERF2, SETD4, SF1, SF3B1, SF3B3, SIAE, SINHCAF, SKP1, SKP2, SLAIN1, SLC16A1, SLC25A3, SLC35F2, SLC36A4, SLC37A4, SLC39A3, SLC3A2, SLC46A1, SLC4A5, SLC66A1, SLC6A15, SLC6A8, SLFN11, SLIT2, SMAD5, SMARCC2, SMARCD3, SMPD4, SNED1, SNRPD3, SNU13, SNX22, SNX5, SOD2, SON, SPAG9, SPECC1, SPEG, SPNS2, SPOP, SPRTN, SRCAP, SRCIN1, SREK1, SRSF1, SRSF10, SSBP3, SSR4, ST13, ST7L, STAU1, STC2, STK11, STRADA, SUGT1, SYNGR1, SYNGR2, SYNJ2BP, SZRD1, TADA3, TAF12, TAF5L, TAF6, TAF9, TAOK2, TAPBPL, TBC1D1, TCAIM, TCOF1, TERF1, TFIP11, THAP3, THBS3, THEM4, THOC2, THYN1, TIA1, TICAM2, TIMM50, TIMM8B, TINF2, TM6SF1, TMEM106C, TMEM126B, TMEM14C, TMEM179B, TMEM237, TMEM263, TMEM50A, TMEM8B, TMPO, TMX2, TNNT1, TNPO2, TNRC6A, TOR1AIP2, TPD52L2, TPGS2, TPM1, TPM3, TPR, TRAF3IP2, TRAFD1, TRMU, TRO, TROAP, TSACC, TSC2, TSR1, TTC14, TTC3, TTF1, TTK, TUBGCP5, TUBGCP6, TYMP, UBA2, UBA3, UBE2D3, UBE2F, UBE2G2, UBE2I, UBL7, UBOX5, UBP1, UBQLN1, UCHL5, UCKL1, UFD1, UIMC1, UNC13A, UNK, UPF3B, USP28, USP53, USP9X, VAMP1, VARS2, VCL, VPS28, WDR26, WDR27, WDR83, WNK1, WWP2, XPO5, YIPF1, ZBTB18, ZDHHC4, ZFAND1, ZFAND5, ZFYVE28, ZGRF1, ZMYM3, ZNF195, ZNF226, ZNF346, ZNF37A, ZNF397, ZNF410, ZNF512, ZNF530, ZNF544, ZNF559, ZNF638, ZNF653, ZNF749, ZNFX1, ZNG1A, ZSWIM8, ZWILCH, ZXDC, ZYX
Column: supp_gkv194_nar-00200-a-2015-File004.xlsx-S2c-Pair-wise_comparisons_of_DEXSeq-detected_exons_in_a-_b-_and_ab-_cultures_and_in_controls
Caption: SUPPLEMENTARY DATA

Genes (213): ABCC10, ABCC5, ABCC9, ADAT3, ADD3, AFDN, AGAP3, AK2, ALG9, ALS2, ANTXR1, AP2M1, APLP2, APOM, ARMC8, ARMCX4, ARPC4, ASPH, ASPM, ATG7, ATP6V1G2, ATRX, BAX, BCCIP, BCL2L2, BICD2, BORCS7, BORCS8, BRD2, BUB3, C2, CALU, CCT3, CD46, CD47, CD59, CDC42SE1, CDK1, CELF2, CHURC1, CIRBP, CNOT1, COQ4, CREBZF, CSTF3, CTNS, CUX1, CXADR, DDX5, DEF8, DGUOK, DIDO1, DMKN, DNAJB6, DNAJC21, DOT1L, EIF4H, ELK4, ELP5, ENO1, ENOSF1, ENSA, ERV3-1, FANCA, FANCI, FBXO22, FLOT1, FSBP, FXR1, GANAB, GLS, GNAS, GOSR2, GPM6B, HAPSTR1, HBS1L, HMGN3, HNRNPDL, HNRNPH2, HSPA4, IFNAR1, ILF3, IP6K2, ISYNA1, ITGB3BP, JADE1, JMJD6, KANSL1L, KLHL27, KLHL5, KMT5B, KYAT3, LAMP2, LIMK2, LRRC75A, LTAP1, LUC7L3, MAP2, MAP3K20, MATR3, MAZ, MGAT4B, MGRN1, MICAL3, MPI, MRPL52, MSI2, MTHFD2L, MXD3, MXRA7, MYO19, MYO1B, NAA38, NASP, NECTIN2, NECTIN3, NFATC4, NFX1, NIN, NME2, NPHP3, NPM1, NRG4, NSD2, OBSL1, ORMDL1, OS9, P2RX5, PCBP2, PCDH11X, PCSK5, PDCD6IP, PFN2, PHC1, PHF19, PIGL, PKM, POLG, POLR1D, PPHLN1, PPM1B, PPP1R7, PRMT2, PRR3, PSPC1, PYGL, QKI, RAD17, RBIS, RBM39, RBM4, RFC5, RPL17, RPL28, RPL31, RPL41, RPP30, RTN4, SARNP, SAT1, SERF2, SF3B1, SF3B3, SH2B1, SKP2, SLC11A2, SLC6A15, SMC4, SMPD4, SNAPC5, SNU13, SNX22, SON, SPECC1, SRSF2, SRSF6, STAU1, SYNGR1, SYNJ2BP, TAF9, TAOK2, TARBP1, TASOR, TCEAL9, TFDP2, THAP3, TIGAR, TKT, TMEM126B, TMLHE, TMX2, TOM1L1, TPGS2, TRAF3IP2, TRO, TROAP, TTC14, TTC3, TUSC3, TYMP, U2AF1, UBE2D2, USP9X, VCAN, WDR83, WNK1, ZBTB18, ZFAND1, ZNF326, ZNF331, ZNF655, ZNFX1, ZNG1A
Column: supp_gkv194_nar-00200-a-2015-File004.xlsx-S2c-Unnamed_1
Caption: SUPPLEMENTARY DATA

Genes (64): ABCC5, AFDN, AK2, ARPC4, ASCC3, ATP5F1E, BEX3, BMP2, BRD2, CDC42, CDK1, CIRBP, CLK1, DDX5, DIDO1, ENO1, EWSR1, FN1, FUBP1, GGA1, GP1BB, HMGN3, HNRNPDL, HNRNPH2, HOXA9, IL13RA1, IP6K2, KANSL1L, LAMP2, LUC7L3, MAP3K20, MCTS1, MGRN1, MXD3, NASP, NPHP3, NPM1, NXPE3, PAN2, PDCD6IP, PKM, PRP4K, RBMX, RPL31, RTN4, SEC22C, SEC61A2, SENP3, SH2B1, SMPD4, SNX15, SRSF1, SRSF2, SRSF6, SYNJ2BP, TM7SF3, TPGS2, TSACC, U2AF1, UGT8, WNK1, ZBTB18, ZNF326, ZNF580
Column: supp_gkv194_nar-00200-a-2015-File004.xlsx-S2c-Unnamed_2
Caption: SUPPLEMENTARY DATA

Genes (273): ABCC9, ACP1, ACTR3C, ADAMTS2, ADAT3, AGAP3, AHRR, ALDOA, ALG9, ALS2, ANKS1B, ANXA2, APC2, ARMCX6, ARPC4, ASCC3, ASPH, ASPM, ATF3, ATF7IP2, ATP5F1E, ATP5IF1, ATP6V1G2, ATRX, ATXN2L, BAX, BEX3, BICD2, BORCS8, BRD2, BRWD1, BSG, CALU, CAPRIN1, CCDC50, CD46, CD47, CD59, CDC42, CEBPZ, CELF2, CENPN, CHD2, CHRNA3, CHURC1, CIAO1, CNBP, COPB2, CPSF6, CREBZF, CRYZ, CSTF3, CSTPP1, CTNNB1, CUX1, CXADR, CYFIP2, DCAF1, DCUN1D5, DEF8, DFFA, DGUOK, DIDO1, DISP1, DMKN, DNAH17, DNAJB6, DOT1L, DVL3, EDNRB, EIF4H, ELOB, ELP5, ENAH, ENO1, EPB41L5, ERAP1, EXOSC7, FANCA, FANCI, FBLN1, FBXO3, FDXR, FGFR1, FHL1, FKBP1A, FLAD1, FLNB, FLOT1, FN1, FSBP, GAMT, GANAB, GATC, GGA1, GIT2, GLS, GLUL, GNAS, GNB1, GNB1L, GOLGA3, GOSR2, GP1BB, GPM6B, GRIPAP1, GSPT1, HAPSTR1, HDAC8, HNRNPA3, HNRNPDL, HOXA9, HSPA4, IDH3G, IFFO1, IFT43, IP6K2, IRF3, ISYNA1, ITGB3BP, IVD, JADE1, KANK3, KLHL27, KLHL5, KRIT1, KYAT3, LAMP2, LARP6, LIMK2, LRPAP1, LRRC75A, LTAP1, MAGOH, MAP2, MAP3K13, MAP3K20, MAP4K4, MATR3, MAZ, MCFD2, MGAT4B, MICAL3, MPC2, MRPL52, MSI2, MTHFD2L, MUC4, MVB12B, MXRA7, MYO19, NAA38, NASP, NCAPH2, NDUFS2, NECTIN2, NFX1, NIN, NME2, NOC2L, NPHP3, NPTN, NSD2, NUP62, NXPE3, OCIAD1, OS9, P4HA1, PAM, PAN2, PAPOLA, PCBP2, PCDH11X, PCDH9, PCSK6, PDCD10, PDCD6IP, PDLIM7, PFKL, PFN2, PGBD3, PHC1, PHF19, PKM, PML, POFUT2, POLG, POLR1D, PPHLN1, PPM1B, PPP1R7, PREPL, PRMT1, PRMT2, PRORP, QKI, RAB3IP, RABL6, RAD9A, RBIS, RBM39, RBPJ, RHBDD2, RPAIN, RPAP3, RPL14, RPL17, RPL28, RPL31, RPL32, RPL36, RPL41, RPP30, RUFY2, RUFY3, SAMD4B, SAR1A, SAXO6, SEC14L2, SEPTIN6, SET, SF3B3, SGO2, SINHCAF, SKP2, SLC6A15, SLC6A8, SMC4, SMPD4, SNU13, SPDYA, SPECC1, SRSF1, SRSF10, SRSF7, SYNGR1, TAF9, TAOK2, TASOR, TCAIM, TCEAL9, TFDP2, THAP6, TIMM8B, TMEM126B, TMEM201, TMEM8B, TMOD1, TMX2, TOM1L1, TOR1AIP2, TRAPPC13, TRIM6, TROAP, TSC2, TTC14, TTC3, TTI2, TUSC3, U2AF1, UBE2D2, UBE2D3, UNK, USP19, VCAN, VPS28, WNK1, WWP2, ZFAND1, ZNF559, ZNF655, ZNFX1, ZXDC
Column: supp_gkv194_nar-00200-a-2015-File004.xlsx-S2c-Unnamed_3
Caption: SUPPLEMENTARY DATA

Paper: PMC4402522 (part 1 of 4)
